Paper: PMC13610616
Source: Rummagene, which extracts columns of genes from supplementary tables. Genes are given as human symbols even where the study used another organism, and not in the table's order.

Column: v1.xml-Table_2-Compound; v1.xml-Table_4-Compound; v1.xml-Table_5-Compound
Genes (8): C12orf57, C2, C3, C4A, C5, C6, C7, C9
